Paper: PMC10874072
Source: Rummagene, which extracts columns of genes from supplementary tables. Genes are given as human symbols even where the study used another organism, and not in the table's order.

Column: 12014_2024_Article_9460.nxml-Table_3-Gene_name
Genes (7): C1QC, IGFALS, KRT9, NUBP2, OS9, PLOD1, SERPINA1

Column: 12014_2024_9460_MOESM1_ESM.xlsx-Taul1-Unnamed_2
Genes (124): A2M, ACTB, ACTBL2, ACTG1, AGER, AKR1A1, AKR1C2, ALAD, ALB, ALDOA, ANXA1, ANXA2, ANXA5, APOA1, APRT, ARPC5, AZGP1, CAMP, CANT1, CAPZB, CCT5, CCT8, CFL1, CLIC1, CST1, CST3, CST4, DARS1, DMBT1, EEF1A1, EFHD2, EIF4H, ELANE, ENO1, EZR, FGA, FKBP1A, FMOD, GAPDH, GC, GOLM1, GOT2, GSN, GSTM5, GSTP1, H1-0, H1-4, H4C1, HBA1, HNRNPK, HSPA1B, HSPB1, HSPD1, IGLL5, JCHAIN, JUP, KRT12, KRT13, KRT14, KRT19, KRT3, KRT4, KRT5, KRT77, KRT8, KRT9, LACRT, LAMP1, LMNA, LOC102723407, LSP1, LYPD2, MSLN, MSN, MUC5AC, MYL6, NHERF1, OAF, PAFAH1B3, PDIA3, PGAM1, PGK1, PHGDH, PIGR, PKM, PODXL, PPIA, PRDX1, PRSS8, PRTN3, PSCA, PSMD12, RAB21, RAB3D, RAN, RPL12, S100A4, S100A8, S100A9, SCGB1D1, SCGB2A1, SERPINA1, SERPINA4, SERPINC1, SLC25A3, SLC4A4, SNX6, SSH3, SYNCRIP, TACSTD2, TF, TGM2, TPI1, TPM4, TRIM16, TUBA1B, TUBA4A, TUBB4B, UBA52, UBE2V1, UPK3BL2, VTN, YWHAB, YWHAZ
